Paper: PMC11936919 (part 3 of 4)
Gene lists read by software from the paper's tables and supplementary files (Rummagene). Names were converted to human gene symbols, whatever the organism studied; row order is not kept.

Column: Table3.xlsx-NK-Unnamed_0; Table3.xlsx-NK-gene; Table3.xlsx-Treg-Unnamed_0; Table3.xlsx-Treg-gene
Genes (25): CD83, ANGEL2, SHARPIN, PRMT1, BTG2, ATP6V0E2, TAF9, VDAC3, MTMR4, UFM1, IRF2, ST6GALNAC4, LAMTOR1, IQGAP2, REL, NKG7, PIK3R5, KDM6B, PI4KB, HSF1, PRRC2B, ESYT1, TMEM33, NFKBIB, WBP1

Column: Table3.xlsx-B-Unnamed_0; Table3.xlsx-B-gene
Genes (777): TRABD, PIM2, RPL7A, CYB561D2, VIM, RPL23A, PHB2, HLA-DPA1, BUB3, UQCRFS1, HCLS1, IFI27L2, ZNHIT1, GET3, HLA-C, SCOC, SHKBP1, COMMD2, LMBRD1, MRPS12, ZNF580, HECTD1, CORO1A, EIF3F, AKR7A2, IFNAR2, VASP, JUNB, TYMP, SHMT2, NT5C3A, MAP3K13, NUTF2, SOCS1, AP1G2, NDUFB6, ZDHHC4, FKBP8, EIF3L, CCDC50, RPL34, ARHGDIB, PTK2, IMP4, BET1L, JAK1, SIPA1L1, LHPP, CSK, PSMC5, COPS5, ATP6V0C, ZFP36L2, XBP1, FHIP2B, IL18BP, MTPN, RASGRP1, IFI6, PABPC1, PEF1, PRPF31, HTATIP2, NUDC, ADISSP, IFITM1, CXCR3, HLA-E, BECN1, NTMT1, SPI1, UCP2, RPS20, RBBP6, CCDC32, ATP5PD, APEH, ARHGAP4, SLC25A3, RTRAF, RPS27, EIF3D, COMMD4, CD74, DBNL, DGCR6L, OXA1L, PDLIM1, ATRAID, POLDIP2, PNPLA2, THRAP3, SPTAN1, MRPL34, PRPF8, CD70, NCR3, POLD4, TCF4, ACTR2, DCTD, SCIMP, PPCS, ZNF706, DNAAF2, GRN, CXCR4, GYG1, COTL1, SH3BP5, SNRPB2, SMIM29, TES, IWS1, MAF1, ARRDC1, RPS18, PTPN1, TCERG1, ZNF524, GLB1, MARCKSL1, DNAJC2, PLEKHA2, CYBC1, TMUB1, AKR1B1, RPL7, AP3S1, TADA3, RPL36, EIF2S1, LCP1, PRDX4, MRPL41, PSMG2, SEPTIN9, ZNF394, LRP10, PABPC4, GLRX, TAPBP, TMC8, TRMT1, PREB, RPL35, DCTN2, BAG1, ATXN2, RTCB, CHTF8, ATP5MC1, PTRHD1, UQCC2, FXYD5, CARD16, LSM6, ABI1, TPR, ANXA11, KDM4B, GSN, ICAM3, PUF60, COX4I1, CSTB, RAB11B, ABLIM1, SYNGR2, CLIC1, ARPC5, ANP32B, POGZ, HLA-DQA1, PSMB8, IMPDH2, BLK, BIN1, WDFY4, MTG1, SNX3, CNPPD1, PSMB7, HACD4, PPFIA1, TCIRG1, THEMIS2, FKBP2, DALRD3, EIF5A, NUDCD2, VDAC1, FUNDC2, OCIAD1, RPL26, MED8, MAX, PSMB9, DCPS, FUOM, HERPUD2, RHOG, UTP6, NOB1, RRP7A, PTPN6, UFC1, PANK2, FLI1, NEK6, PML, NCOA7, DENND1C, LAMTOR1, RPL27A, HNRNPUL1, TMED3, SSR4, ZYX, JTB, PPP1CC, SMARCC1, OAS1, ILK, EPSTI1, ZBTB20, C1GALT1, EDF1, MGMT, DSN1, RNASET2, CD1C, UNC119, DEF6, YTHDF2, PSMB10, RAN, LPIN1, EIF6, B3GAT3, RAP1GDS1, RAB4A, FKBP11, KHDRBS1, TRADD, PHF1, LYSMD2, KRTCAP2, TNFAIP8, GDI2, DNAJC4, CDKN1A, NDUFC1, ATP5F1A, LPP, HDAC1, IL16, SELENOT, CIAO1, VTI1A, PCBD1, EIF2AK2, ALG5, HLA-DQB1, HLA-B, HERC5, CSKMT, PEBP1, NFKBIA, GTF2H5, RPS16, SLC38A2, AK3, RNF170, CRELD2, TUFM, MTRFR, SSR3, ALOX5, NME2, RPL41, ATP6V0B, PEX16, PARVB, CCND2, ITFG1, STMP1, SPTLC2, FERMT3, SLBP, SMIM14, TSC22D3, RASSF2, NCF1, ZC3H11A, NCOR2, TRIM22, SHFL, RPL36A, LSM2, SMARCC2, PCED1B, CELF2, DNMT1, UVRAG, WDR1, ACTB, ACO2, MX2, NAGPA, UFM1, RHOA, POLR2E, PTPN22, ERGIC3, RAD23A, MTERF4, AMZ2, OSBPL8, DARS1, CTSH, UGCG, C19orf53, PTPN2, DUSP2, CD40, CD82, AP2S1, TUT7, SIVA1, RGS14, MCRIP2, CD79A, DYNLT1, GPS1, ZNF136, TAF9, SMS, TNFRSF14, SELENOK, MCM5, EIF4G1, USP11, ATP2A3, RPL27, ELOF1, CD99, RPS9, TAOK3, MAP4K2, PSME2, POU2AF1, RPL39, HLA-DRB1, ZNF22, AIM2, RPL9, SLC4A7, CCDC12, SF3B4, SUB1, RGCC, PNOC, USP9X, VPS72, CHMP2A, COPE, ATP5ME, MFSD1, TNRC6A, XRCC6, RHBDF2, HSPA8, RPS29, COX5A, COX16, PTGES2, NAPSA, ADIPOR1, DOK3, CA5B, USP48, VRK2, H2AJ, CD86, NOL7, PSME1, SF3A2, RPL28, DUSP4, TRAM1, NDUFA6, HLA-DPB1, MESD, CHMP4B, BLNK, PTBP1, MRPL43, SDAD1, RPL22, RAB9A, TNIP1, BTG1, RPS10, SEPTIN6, IAH1, RAB1B, PIGC, MYO9B, HLA-DRB5, EIF3I, RPL10A, GPSM3, RELB, PKIG, FKBP3, WDFY1, EWSR1, DNAJC15, RNF166, BCAP31, TAP1, COX5B, NIPA2, RPS26, WDR33, REX1BD, FIBP, FAABTP, MEAF6, CLTB, TOMM22, RPL37A, RNF7, EIF2S2, CCT8, SRI, PITHD1, MCUB, RAB24, DUSP1, HLA-A, MYG1, CNDP2, SYNGR1, COA1, IL2RG, ZNF770, PPDPF, GABARAP, VPS35, IMP3, VDAC2, ZDHHC21, GPR108, CCDC124, CNOT7, OGT, IRF5, SNX17, CD37, SELENOH, CUX1, PRPS1, GNAS, ACP5, SCAND1, RPL31, CD19, UBE2L3, NDUFB11, ITM2C, POP4, LYPLA2, LBH, SYPL1, IER2, CDV3, CCNI, SERPINB1, PLEK, EMC6, ARL4A, MTDH, TPD52, LIMD2, TFG, ZNF480, FKBP1A, PTPRCAP, BAZ1B, USO1, RFTN1, COMMD7, SQSTM1, ACAP2, TNFRSF13B, STX8, SNX22, TCL1A, MRPL9, ACTR3, TGFB1, PRMT1, HMGN3, ADRM1, MRPS18C, XRN2, ARIH2, TFAM, PCBP2, SEPTIN1, NDUFS7, ARPC2, TMC6, PGLS, GRSF1, IRF7, WAS, CD63, COX14, SRPRA, TSTD1, TXNL1, TAGLN2, PXK, MPG, POLR1F, SIT1, ZCCHC17, COBLL1, PLPBP, SET, SKAP2, USP22, MYD88, ODC1, RPL21, TUBB, CCT5, GTF2I, NDUFA12, ADAM19, RECQL, NT5C, SFT2D1, SNRNP27, ATIC, PRELID1, ARF5, OSTF1, RWDD1, RPLP0, INPP5F, RAP1A, RASSF5, PITPNB, ILKAP, TMEM70, ATP5PB, RABEP1, DBI, PLEKHO1, GGPS1, STX12, NEDD9, LARP7, ARHGAP17, RAC2, RBCK1, GSTK1, SELL, PDCD6IP, CTSZ, MMADHC, SUMF2, LPGAT1, CYBA, LSP1, PPP1R2, RPL13A, PPP2R2A, EIF1, EAF2, R3HDM4, FCHSD2, ST6GALNAC4, BST2, LPXN, ANXA6, USP18, UBE2L6, ZFAND6, NDUFB2, CXXC5, VPS28, RAB11A, ETFA, TMEM59, NDUFV2, ACTG1, RAB31, DAP3, SMIM26, SLC52A2, VPS36, HTATSF1, DNPH1, RPLP2, APLP2, OFD1, SRSF2, HSF1, SLC75A1, CD38, SMARCA2, PARVG, ZNF430, PDLIM2, NOC3L, TIAL1, PSMB1, RNF141, MRPL13, IGBP1, PIM3, NBPF15, RABEP2, TMED4, ERLEC1, USP37, TMX4, SASH3, VOPP1, AGPAT2, FBXO9, MDH1, KDELR1, ZNF800, HNRNPA0, RBM8A, PA2G4, HMGA1, RPIA, DDX54, TRNT1, MDH2, CCNDBP1, RHEX, COX7A2L, ROMO1, PRKD3, POLR1H, BCAS4, SH3BGRL3, CFL1, MRTO4, TMEM160, PSMC3, PPP2R1A, NSA2, RPS6, SERTAD1, PLD4, SUCLG1, VDAC3, TIMM17B, HLA-F, CYTIP, M6PR, TSPAN3, VPS13C, PTMA, ELAVL1, RPS11, EEF1A1, SEC13, P2RX5, SLC25A39, ZNF83, PIN1, RGS19, PELI1, EGR1, UBL5, RPL38, FNBP1, REEP5, HIGD2A, ERH, CAPG, PFN1, FAM3C, PSME3IP1, RNF187, CXCR5, LTB, FCRLA, TAF3, FCRL5, RHOF, UPF3A, PFKL, CALM1, RCN2, SLC61A1, AIP, DYNLRB1, CDK4, TFEB, FOXN2, COPA, CALR, POLR2A, ARL6IP5, FBXO7, DPP7, RARA, SETD2, EVL, DNAJB11, BNIP2, FASTK, NFAT5, ATOX1, SND1, ZFP36L1, NAAA, HCFC1R1, SLC25A1, CD27, CHCHD10, EEF2, SEC11C, SMARCB1, BASP1, GBP4, DNPEP, MRPL57, NME4, CTSA, TOR3A, NDUFA8, PDPK1, PSMB6, LTA4H, VCP, LMAN1, MS4A1, MICAL3, NUMA1, GRINA, ARPC5L, STK17A, LY6E, JPT1, ARB2A, FGFR1OP2, MRPS34, HLA-DMA, PPP3CC, SNX29, TECR, DCTN3, PPP1CA, IRF2, MRPS6, THOC7, SNRPD3, NDUFB10, ARHGAP9, SHISA5, TXNDC12, FCMR, PLIN3, TRAPPC1, PSMC4

Column: Table3.xlsx-Mac-Unnamed_0
Genes (2274): GTF2B, NLRP3, HOOK3, STAB1, MPC2, TBC1D14, C1S, CBX1, PLBD2, FOS, PKN2, UBD, BHLHE40, WDR1, LGALS9, USP3, PRADC1, CCL8, PGD, PIK3R1, CCPG1, ARF1, CH25H, MAP2K7, ITPR2, HCAR2, NDUFB11, XRCC5, TSPYL1, ZBTB4, ABHD2, CREB5, IFITM1, CHID1, AK2, RPL31, STMP1, RPS4X, SOD2, EPS15, PLXNC1, MRPL51, TMEM9, ANXA4, TACC1, TMA7, PRDX6, VOPP1, EPSTI1, NISCH, SELENOT, TTYH3, RALGAPB, DNTTIP2, MSL3, MYO5A, CXCL2, ADAP2, PPP4R2, AP1M1, RBM17, VAT1, G6PD, ENC1, PFKL, S100A12, CPD, PKM, OSBPL1A, MRPL37, RPSA, FNIP1, CD55, ARID5A, S100A8, MERTK, COQ10B, DIPK2A, PRDX4, QKI, SQOR, MRPS33, NDUFA12, EEA1, KLF2, RPL36, PAK1, CHCHD10, HK2, CAPG, RDH11, ZFP36L2, THBS1, TPMT, ATG3, RAB14, RPS17, PGLS, LARP7, DBI, WWP1, EREG, ANP32B, STX8, GHITM, HTATIP2, H2AZ2, CLEC11A, LIMA1, CSDE1, HERC5, ITGB7, ID2, PIGP, HSP90AA1, WBP11, CD74, HNMT, PLIN2, APP, RBM6, IQGAP2, DYRK4, EVI2A, SLC7A8, NUPR1, WASHC4, NBEAL1, CLN8, CD46, RBM42, IFNAR1, YPEL3, PRKACA, CISD1, PPIG, CSF2RA, SEPHS2, PRMT9, LAMP2, SLC9A9, PCDH12, RILPL2, ARHGAP18, PARK7, EDEM2, UTP11, SOCS1, ATF6B, CCL5, MAP2K3, RNF166, HLA-DQA2, SLC2A5, CAMLG, TRA2A, CDK11B, MBD4, TRIM14, NSMCE1, WHR1, NME2, C1orf54, NDUFB9, LGMN, IL13RA1, SLC1A3, NEDD9, SSR2, INF2, BANF1, MDH1, SSBP1, LMNA, HMGN3, HLA-E, MCRIP1, MKKS, SDC4, GRB2, CADM1, HLA-DMB, UBL5, TFG, DPEP2, BAX, N4BP2L2, NDUFA10, KRT18, RAC1, MT2A, SNRPB, DNAJC9, USP18, ARIH2, PCK2, NPL, NAGA, IL2RG, CCL20, MRAS, TSC22D4, CD14, ADORA3, KDM2A, HLA-DQA1, COPS3, IER2, PKIB, MAPRE1, CFB, PAPSS1, MARCO, DGCR6L, CD53, HCLS1, TTC3, CPM, RAB42, SNRNP25, PCM1, CDC42EP1, SLC7A7, RPS5, HSPA4, PPP1R15A, ALG13, ALAS1, LAG3, PRRC2A, ERAP2, AMPD2, DDX56, SRGN, RGS19, MINK1, NUTF2, GNA15, BTF3, LRRC25, WTAP, PSMC1, COX5A, ZMYM5, CCL4, RGCC, RASSF4, PLPP3, COLGALT1, ST3GAL5, MT1E, BRD2, A1BG, SNRPA, CLTC, SDS, NOP58, UCP2, TMEM50A, KLHDC8B, ADAM9, HNRNPL, SRD5A3, TAGLN2, PDE4B, SUMO3, PHF20, TMEM126A, B3GNT5, TNFSF13, PRXL2B, SLC12A5, YIPF3, EAPP, VAPA, CDK5RAP3, KCNMA1, MRPL11, C1QBP, SIGLEC10, SNX3, SERINC1, CTSL, ZC3HAV1, CDC42SE1, ERP44, APPBP2, IDS, TNFRSF14, SIRPB1, OSBPL8, OLFML3, PIK3C2A, DDT, VRK2, NICOL1, DCPS, BRCC3, LY96, LMO2, SF1, APOC2, GAS7, BRI3, SLC71A1, MPP1, LYPLA1, CRTAP, HINT2, TMEM230, IER3, CCDC59, MEAF6, ELOVL5, CFD, GALNS, SASH1, RENBP, SKIL, GCLM, RGS12, FNIP2, UBE2V2, DNAJC15, PTGER4, LY6E, MESD, GADD45G, SH3BGRL, ARRDC3, NT5C3A, GOLPH3, CYBB, SESN3, INSIG1, TGM2, TSPAN14, CD68, ATP6V1F, G6PC3, RPS11, EIF3A, SPINT1, ITSN2, NRG1, MMP9, FDFT1, SNX17, EEF1B2, RPLP0, ANXA7, ATP6V0B, CCDC170, RANBP3, PTPN6, ATP6V0E1, IFNGR1, DNAJB1, NCEH1, HSPE1, SH3BGRL3, HMOX1, LTAP1, PSME2, PGK1, CMPK2, YIF1B, CTSH, RPS28, CRELD2, MEF2C, HLA-C, PFKFB3, ACTN1, MRPS31, RALGDS, CST3, IVD, GNAI2, IL15RA, TMEM37, MACROH2A1, NAAA, PPA1, TOMM7, ARHGDIB, PLA2G4C, RPL10A, ANKH, SNRPD3, SERINC2, ARID5B, SCD, DR1, BCL2L1, TNFSF13B, SAR1A, ABCA1, TOR1AIP1, CCL7, MFSD1, CAPZA2, GALK1, S100A16, B2M, OAS1, TMED5, LSM4, IRF8, CXXC5, NFKBIA, YBX3, ATP5MJ, PHLDA2, SLC29A1, EIF4G2, CTSA, TAF15, NSRP1, PCNP, ATP2B1, PTGES3, CXCL12, GASK1B, APBB3, CTNND1, RNASEH2B, ATF7IP, TIMM17A, RGS18, NDUFS2, GLIPR2, CTSC, SSH2, ECH1, MCL1, COL6A2, TNFAIP2, TLE5, HAMP, RPL18, FSCN1, F13A1, PTRH2, CD4, DCTN3, H2AZ1, AP2A2, SERPINF1, EGR2, UBA2, SHISA5, YWHAH, LILRB1, ATP6AP1, DNAJA4, PDHA1, SAMD9L, CD163L1, GMPS, TMEM70, PLB1, AIDA, ETV6, LYSMD2, ADAM10, S100A9, TEX264, NDUFAB1, U2SURP, GPR34, SLIRP, ERGIC1, PMAIP1, PSMB9, C12orf57, RAN, EIF4H, RPS9, VAMP2, SSNA1, CD163, PLOD1, PARP1, TRAFD1, GLA, S100A4, RHOQ, ARPC1A, GRHPR, CHURC1, SLCO2B1, YPEL5, CMKLR1, SFPQ, KMT2C, MYO1F, SUDS3, DDAH2, TMBIM1, ABHD12, EIF3H, AFTPH, FGD4, CHD1, CEBPA, USP36, IRF2, CRLF3, CPVL, SUMO2, PDXK, ACAA1, PAPSS2, ADAM17, FHL3, CD81, UPF2, PSMA4, GIGYF2, CCRL2, ACOT7, PIN1, ATIC, CYB561A3, ARL6IP1, CSF1R, ARHGAP9, DECR1, DDRGK1, AIM2, COMMD5, MKNK1, MTCH1, ARHGAP15, SLC31A1, ADISSP, PDLIM2, ERP29, HLA-DQB1, IKBKB, GLRX, GTF2A2, PNPLA8, CSK, EMILIN2, HOMER3, RBP1, APPL1, STX5, CAPZA1, SPARC, PDLIM7, RPS24, ADAM8, CPNE1, PDIA3, ZNF800, PLAAT3, ANTKMT, PLBD1, ZC3H15, LAPTM5, CUL9, GNB2, LGALS3BP, ZNF207, P4HB, CLTB, LRRC59, NSA2, IRF1, YWHAB, NRDC, COX4I1, LPAR6, MAFB, OSM, SLC2A3, TMED10, MYL12A, ANXA6, HMGA1, GBA1, RPL22, DERA, DRAM2, FCER1G, TMED9, CD200R1, MYDGF, PTTG1, CLDND1, EIF2AK2, NDUFAF2, NUP58, CD63, AIF1, TGFBI, WDR74, GPCPD1, HEXB, SRSF3, GUK1, RPLP2, TPM3, JUND, AKR1B1, PDCD1LG2, TSC22D1, ATP5MC2, PTPN11, RGL1, IKZF1, SNX9, MSR1, CHSY1, BNIP3, NFE2L2, CCDC12, COX16, KAT6B, NEDD8, ANKRD37, RAB5C, NAGK, FEZ2, PRKCB, DAZAP2, CLTA, ACOT13, NUCB1, TMEM176A, SNRPN, FKBP1A, CDK2AP2, CORO1C, ATP5PF, MITF, PRDX2, PAK2, EEF1D, CNIH4, GABARAP, STAT3, RPS6KA4, APOC1, KCNQ1, TNF, DPAGT1, FARP1, UQCR11, OSCAR, INTS10, OLFML2B, SSR4, IFI6, RPL9, MGLL, HIGD2A, CEBPD, TOR3A, TMED3, CPEB4, CNOT8, SNW1, MCUB, ETF1, SLC12A7, ATP6V1E1, DUSP2, NUB1, ZNF33A, ADGRE5, JTB, ANO6, PTPRE, RIOK3, COA4, SPRED1, NAA20, PJA2, PSTPIP2, WSB1, PML, SRSF5, NUMB, RAB3IL1, RNF7, OASL, CCT4, BID, TMSB4X, TMEM258, RPL3, CCDC50, INPP5D, LYPLAL1, PPIP5K2, ACSL1, POMP, IGSF6, RPL22L1, CAMTA1, HSD17B4, C1QB, GID8, PSENEN, DUSP21, RABAC1, BCAS2, TMEM140, PLAUR, COX6A1, PRCP, TNS1, COMMD6, RASGRP4, FNBP1, NAMPT, KLF3, APH1A, CYFIP1, ORMDL1, RGS21, ARF5, LAT2, GBP5, SLC66A3, LGALS3, MT1G, ENOPH1, CD320, YWHAE, COX14, FKBP15, RPS6KA2, USF2, MYO7A, SDF2L1, GCA, TBC1D2, CBX4, PSMA1, MX1, TMEM126B, LMAN2, TNFSF10, HEXA, DEGS1, SGTB, CALM3, CKS2, THOP1, SNX8, EIF4G1, NELFCD, PSMB7, REEP3, PPA2, PDE6G, CAMK2D, EIF1, ITGA4, USP1, PLAU, UHMK1, RUNX1, PRMT1, TMED2, TMEM106A, MAP3K3, PAFAH1B3, TRMT1, UBA5, RPS27, DNPH1, EMC8, AKR7A2, CD38, CCAR1, ZDHHC6, H2AC25, LILRB3, UBC, FAM20A, CCL13, HMGN4, IL18, GSTP1, GRN, RNF114, PTPN12, NXF1, DNAJC10, CD99, RPL4, SHFL, FTL, MREG, AKAP13, TXNL4A, APOBEC3A, DDX17, CACNA2D4, PBX3, SERPINB9, TNPO3, CALHM2, NR4A3, DAPK1, KRT10, RPS13, CLEC12A, HNRNPUL1, PRDM1, CFP, IFIH1, HMOX2, HLA-A, RPL34, CCDC124, KRT7, KMT2E, ZFAND2A, MACF1, ID3, CYP27A1, DDIT4, FOLR2, CXCL9, OSTF1, RNF213, MRPL22, RPL27A, EIF3G, HSPD1, THRAP3, RAD23A, MS4A4A, CSRNP1, ATP6V1A, DBNDD2, TBC1D8, EIF4E2, ANXA2, NCSTN, RNF141, SLC25A44, MTPN, CD37, NABP1, PDCD6, DST, NUFIP2, STX7, RNPEPL1, MLLT6, SLC25A5, PPM1G, CYRIB, TRPV2, LAMTOR2, TPRKB, CDKN2A, MAP3K8, B4GALT1, PMP22, EI24, FXYD6, ITPA, TREM2, TMEM106C, PLAC8, LSM5, GUSB, IGFBP4, RXRA, WBP2, PPHLN1, IL32, SF3B5, C2, SCCPDH, BCAP31, PLD4, KLHDC7B, GAS6, FRMD4B, SRSF1, SLC25A39, MRPL52, CCDC85B, GLMP, BEX4, MXD1, ASCC2, SLC11A1, EIF2B5, CYSTM1, SEPTIN9, CBX3, SQSTM1, MTDH, ANXA11, RNF13, RHOA, USP7, SMIM10L1, S100A10, ELOF1, RTF1, IFI44L, ACP2, RSAD2, DNAAF2, HDGF, CHIT1, A2M, PLA2G7, ACOX1, CD300A, SATB1, ETV5, IER3IP1, TDP2, SGK1, CIB1, CD86, HES1, RSRC2, FLI1, TMEM192, SDC3, OTULINL, ST14, APOE, SPP1, EEF2, HLA-DMA, NHP2, SEPTIN7, ARHGAP45, CCT2, RPL35, DDHD1, GAL3ST4, ACTR2, PTMA, ARL6IP5, PDE4DIP, EIF2S2, SPTSSA, DCAF13, SERPING1, CIRSR, EMC3, CAPN2, PTGR1, PRPF31, HLA-F, TRIM47, ANAPC11, DPP7, IFIT3, TRAPPC6A, CCT6A, SIRT2, ABCB7, MAPKAPK3, ABCC5, CFL1, PPIF, MAF, S100A6, CLK1, AHNAK, NBN, PIGT, GSAP, TPT1, ATP1A1, SLC2A8, NRP2, BAZ1B, ITGB5, SCO1, GSTO1, LGALS2, C11orf58, FES, GLIPR1, CBFB, RCAN1, STRAP, ETS2, ATF4, PSMB5, SKI, STING1, HVCN1, NFATC2, GNPTAB, CARD8, CKAP4, TMEM170A, STEAP3, PLD3, AFF1, ATP5F1D, METRNL, UBE2D1, MARCKS, LDLR, GGA2, LMBRD1, SLC29A3, OSGEP, MRTO4, BMP2K, ATP5ME, TMEM220, GAA, EXOSC8, SCAF11, PPIE, MDH2, RGS10, WDR77, RPL37A, NKG7, ELF1, C1QA, ZFAND6, ATP1B3, RPS3A, GABARAPL1, RNASE1, ATP6V0C, NDUFB2, FPR3, OTOA, FLYWCH2, PSMD7, MPHOSPH8, SNX10, ACO1, SMG1, NIT2, PLAAT4, CST7, RPP30, TRAPPC4, PFDN2, TPP1, GLUL, ENPP2, TSSC4, BNIP2, ARL4C, CD82, SLC31A2, LDHB, EIF2B2, SLBP, RPL35A, HADHB, KMT5B, STAT1, BTG2, MFSD11, TNFRSF11A, CCND1, TIPARP, LILRA5, TMIGD3, ERN1, TUBGCP2, GPRIN3, VPS29, LYSET, NCOA7, GPBAR1, COPA, KDELR2, MYL6, RHOBTB3, MEA1, ITPRID2, CD44, MKNK2, ADM, GIMAP8, PURB, CYB5A, RHOC, SMARCA5, TGFB1, RMDN3, TNIP2, KIF20B, UBE2B, TBCA, COX17, GPR183, NUP214, ASPH, ARHGAP4, IFI30, RPL7A, TBC1D1, RSL1D1, TCEAL1, UGCG, FCGRT, LXN, EIF3K, ANKRD22, C6orf62, SH3GL1, PHACTR4, MYL9, COMMD8, CHCHD2, COMMD9, TFEC, POLDIP2, SOAT1, EIF5A, TCEA1, AHR, TNIK, PSEN1, CSTB, ZNF467, TECR, MGMT, TMEM59, COPS9, PPIH, ZEB2, CD93, CARD19, SARAF, SET, PTAFR, CCNH, MTX1, APOL6, PLXNB2, P2RY11, ZFAND5, THEMIS2, PFDN5, DRAP1, METTL26, WAS, GPX1, GBP2, SLC3A2, CTSK, ARPC2, VCAN, RPL18A, PABPC1, OAS3, NDUFA6, IER5, RPL6, HECA, HLA-DRB1, DPYSL2, GLUD1, CHMP1B, ATP5MC1, H2AX, TMEM14C, RPS19, SEMA4A, CSRP1, LTC4S, SEC14L1, CYTH4, TMEM208, NCF1, LMAN1, PTPN2, LIPA, CHMP5, RPL23A, RANBP2, TOB2, RAB1A, HIF1A, ADPGK, SERF2, MTA2, TNFAIP8, RACK1, MCOLN2, GSTK1, IL7R, VPS36, CLN5, GNG2, TMEM147, ZNF618, HSPA1B, TRIM22, CXCL8, DARS1, SELENOS, LRRFIP2, C19orf53, ARMC8, CAPRIN1, RPL28, RPL37, RPS8, PHF11, UFM1, SMCO4, ALDOA, TMEM248, LYVE1, RPL10, PPIC, CTDNEP1, PAXX, KCTD12, TAGAP, GAMT, ZMAT2, RPS23, SRP9, NLN, UBB, AKAP9, RPL27, YY1AP1, CCNI, ATP13A3, PSMD4, EIF3F, SNX6, SLC16A3, SNRPE, CDC42, ENO1, CTNNB1, FTH1, KIF2A, UBXN1, CD58, TAF1D, RABGGTA, DNAJB4, PIKFYVE, LAP3, GLRX3, RGS2, PLTP, QRICH1, ZC3H11A, CTSS, GK, SELENOM, DUSP3, ITSN1, RNPS1, RPL39, EEF1A1, FAM162A, HNRNPA1, RBBP6, ZNF385A, SORL1, TRIM44, PI4K2A, TSPAN3, UBE2A, DHRS3, IL4I1, DUT, MGP, RPL12, CCL2, REV3L, SNAI1, UCHL3, ARHGAP26, SDCBP, ALDH1A1, DUSP6, STIP1, LRRC61, GNG10, TMEM86A, HLA-G, FIS1, RC3H1, GDI2, CHST11, LPGAT1, OST4, TM9SF4, NECTIN2, GPBP1, RPL26, AREG, ATP5MG, MPG, ZNFX1, ATP6V1H, SH2B3, EPS8, SMIM20, FIBP, CPSF6, EPHX1, CHD9, TIPE2, ATG7, ZFP36, RPS18, UROD, AZI2, CPED1, FYB1, HLA-DRA, HCST, SNU13, ZFP36L1, PMPCB, MRC2, MRPL18, PIN4, TMEM144, UPF3B, PEBP1, SLC25A6, VPS16, SHKBP1, SLC16A10, PSAP, TGFBR2, CBLB, REPIN1, RHOB, NUDT16, PCBD1, MRC1, AURKAIP1, CHLSN, TUT4, IQCN, ATP5PD, SEC22B, BCLAF1, EML4, ATP5MK, EIF5B, ATXN2, GM2A, CD83, GMPR, ATG5, HNRNPA0, FRMD4A, COPB2, UQCRB, NFIL3, RPS27L, G3BP1, CD302, KCNJ10, TOM1, ARGLU1, FOSL2, SLC4A7, TMEM51, TMEM205, NSMAF, PILRA, SORBS3, ADAMDEC1, PLA2G2D, LSM6, NBPF14, MAPK6, SAMHD1, PDCD10, IGFBP7, ITGB1BP1, VEGFA, POLR3GL, ARL14EP, RAB13, EMC6, PREX1, IDH1, SECISBP2, LY86, GGA1, CCS, VEGFB, RIC1, ITM2B, RPS6, CEBPB, LILRB2, TYW3, HNRNPM, CES1, MRPL20, LAMTOR1, ARPC3, RPS27A, HNRNPDL, ACADVL, RNF187, SPAG9, PSMG2, MSRB2, RB1, NDUFAF8, BTG1, IL10RA, MTSS1, MFSD12, TUBA1C, GIMAP4, UQCRHL, GALM, IFITM2, FCGR3B, NR4A2, FARP2, CCNL1, CDS2, TRAPPC5, COXFA4, POLR2L, DYM, EXOSC9, ME1, CHCHD6, TPM4, TCEAL3, HNRNPA3, ADH5, SLC10A3, RNF144B, ATP6V1D, GTF2F1, SMIM14, BHLHE41, UBA1, IL1B, CD24, CTSZ, ICMT, MMP14, EXOSC1, KCNJ5, HPS3, NOP53, CHP1, ZNF331, IKBIP, SPCS2, MMP19, ACTG1, CAPN1, SIL1, NRP1, VSIR, NADK, CREM, MICOS10, RPS7, SIGLEC8, SLAMF8, GPNMB, HK1, GRPEL1, VDAC3, TRA2B, RCC2, ZFHX3, APOL2, BAZ2A, ILF2, VMA21, CAPZB, MVP, SLC30A4-AS1, TIMMDC1, SCARB1, DNAJA1, TNFRSF1B, BIN1, H3-3B, TALDO1, PLPBP, DSE, VAMP8, ARF6, H3-3A, FKBP5, USP9X, UBE2D2, TRPM2, ZNHIT1, PSMB6, TNS3, PYM1, SLC15A3, ELK3, GOLGA4, EIF3L, ATF5, PMVK, DELE1, HNRNPF, TRMT112, MTHFD2, SDHD, XBP1, TCN2, CDKN1A, REEP5, ADAMTS2, PRPF38A, FUS, IREB2, PDK4, PANK2, EMD, MRPS16, UBE2J1, ADCK2, MAP2K1, PTP4A1, RNF34, IFI27, FCGBP, ATP5MC3, RPL21, MPLKIP, RMDN1, NT5C, TARDBP, TYMP, KDELR1, SLC25A37, UBA52, ALDH2, PHACTR1, SLC38A6, TMEM134, DNMT1, DHRS7, CAMK1, STX4, TYROBP, ACP5, ATP1B1, ABCC3, LACTB, WAPL, SIGLEC9, DAB2, NR4A1, CXCL11, PTPN21, TRABD, RPL15, IFI27L2, CLCN7, PDCL3, ISG15, MYH9, NUP62, CXCL10, C9orf72, EFR3A, DEF6, TRAPPC1, REEP4, STXBP2, RAB3A, SESN1, HSPB1, JMJD1C, DNAJC25-GNG10, OLR1, CD274, PSMA3, ATF6, SLC43A3, SENP6, RPN1, RPS26, SEMA6B, CD151, GNAI3, ZMAT5, RAB31, MCOLN1, SERP1, CORO1A, FAU, NAP1L1, HSPA8, KAT5, MED30, XXYLT1, LST1, RPL19, CTSB, HAUS4, NAIP, ADAM28, PCF11, MIDN, NIPSNAP2, EPN1, ELAVL1, HBEGF, TCF12, CIRBP, TSPAN4, ZHX1, RPS16, FERMT3, FDX1, POLE3, TMED7, FN1, DDX18, PSMG4, ANAPC13, LRPAP1, MICU2, OAZ1, SKIC8, MGAT4A, GNPTG, PSMD8, ATP6AP2, CD84, CMTM7, MOB3A, TMEM18, HACD2, OXA1L, CD276, ROCK1, FOSB, RPL24, PET100, SOCS3, AIFM2, CCL3, MDM4, CHCHD7, MSN, APOL3, HACD4, ERO1A, OPTN, STK4, ARMC10, CLEC4E, CNOT9, CTNNBL1, TMEM123, HSD17B10, COPE, SELENOK, CSNK1A1, YLPM1, LAMTOR4, TXNIP, CTSD, RHOG, FOXO3, VIM, LAIR1, MAP3K1, CELF2, EMC2, CYBA, STX6, HSPA1A, MR1, PFN1, PRXL2A, CD52, HLA-B, SNRNP40, RESF1, SRPRA, OSER1, AUP1, EMB, TCIRG1, VTI1B, MS4A6A, C1QC, UCHL5, RNF130, TREM1, MPEG1, DNAJB14, G0S2, ZFYVE26, RPL11, MAPRE2, EVL, IL10, RBM39, APOL4, RNH1, ME2, RNASET2, DOK2, DRAM1, RANBP1, LAMP1, CRYL1, FCHSD2, APH1B, HSD3B7, PSIP1, HNRNPH1, TMBIM6, AP1B1, SIRT7, HSPH1, RPL5, SWAP70, ACTR3, RPL13, IRS2, PTGES2, TAX1BP1, WDFY3, PNRC2, SYK, ACBD5, GNS, DNASE2, SAP18, VPS37A, TUBB6, CD59, VSIG4, SLC40A1, CMAS, NSL1, C1orf162, BZW1, HMGB1, TXNDC17, TUBA1B, RARRES1, SLC44A1, STARD3NL, LTA4H, LSM8, HM13, COMMD10, EIF6, CYBC1, THBD, ILK, RAB1B, GBP4, PPP2R5C, SAR1B, FLOT1, SNX5, RPS21, KLF4, RBM8A, TIMP2, EBPL, TFPT, COTL1, FCGR2B, ATG4B, RPN2, ST3GAL1, VASH1, TLR1, TUBB, COMMD4, SIGLEC1, KCNE1, PLEKHG2, JOSD1, SLC67A1, MYD88, SIGIRR, VMP1, PTEN, CD164, PER1, DHX15, COXFA4L3, IFITM3, CBL, ARHGAP25, C3AR1, PARP14, KLHL5, TMCO1, ACTB, RRBP1, ELP6, EGR1, PIGF, RALA, ST6GAL1, METTL9, NINJ1, OS9, KPNA2, PPP1CB, PSMC2, CD209, LAPTM4A, RIPK2, CDKN1B, SNRPB2, SMDT1, ATG101, DERL2, TSN, PDGFC, SNRPD2, PPP1R18, IL18BP, PARP12, STAG2, LOC102723407, POLD4, RPL32, NCOA3, MX2, NR1H3, SP140L, LSM7, EPHB2, ABI1, RSRP1, AP2S1, UTP6, FBP1, SRRM1, EPC1, PSMB3, HLA-DRB5, HNRNPK, ESD, CHST12, IFT25, ADA2, IFITM10, WARS1, GPX3, STAT2, RPLP1, CYB561D2, BET1, MGST3, ACOT2, NCF4, SUPT6H, MCUR1, ZDHHC3, SCARB2, CREG1, POLR1F, RNF11, CEMIP2, CXCL16, GIMAP7, MZT1, SAT2, ATP6V0D1, NDUFV2, EVI2B, FGFR1OP2, PFN2, LILRB4, HLA-DOA, CD9, EMC7, SKA2, RPS15A, CNPY3, PTGS2, FCN1, HERPUD1, FCGR1A, FAM107B, CLEC4A, PYCARD, PRDX3, RPS3, SMCHD1, TSTD1, TNRC6B, DOCK10, ARSA, PSMB2, TMEM167A, ATP6V1B2, ARHGAP30, LTBR, GCHFR, MRPS18A, TAPBPL, SYNGR2, XAF1, ZFC3H1, LHFPL2, PKD2L1, MT1X, UTRN, BLVRB, PID1, REX1BD, EIF3E, PLEKHO2, CCL18, GCC2, IFRD1, IMPDH2, CLEC7A, SGMS1, RBPJ, CD40, GABARAPL2, ZYX, ETFA, ATRX, TMEM50B, NEU1, FMNL2, UBE2E2, PRELID1, SEC11A, DNAJC5B, NEMF, PTMS, RPL14, MRPS21, RPS15, EHBP1L1, VCAM1, AXL, ETV7, C5AR1, CHMP2B, GIMAP6, CFDP1, WDR41, LRP1, NUDT1, TAP1, JAK2, RPL30, PRXL2C, ISG20, KRCC1, PPP1CC, FKBP4, PDIA4, FNTA, PNISR, EIF1AX, HAGHL, ATOX1, ENY2, TPM1, ENG, MRFAP1, PPIB, CCR1, PPM1M, IFIT1, GSDME, SDHA, C22orf39, NDUFS8, ARPC5L, BCL2A1, ANTXR2, NDUFB3, FBXO6, FLOT2, CNOT7, RAB9A, ZNF226, SLC2A6, DOCK8, IL2RA, TIMP1, KLF10, LUC7L3, GPR137B, TDG, DHX58, DAZAP1, SCPEP1, CD33, EMP3, COMT, HTRA4, QSOX1, CR1, SMPDL3A, VAC14, MTHFS, MIMS1, DBNL, RIN3, PYGL, GTF2H5, TXNRD2, CLEC2B, MIEN1, MAX, EIF2AK4, CD48, EPB41L3, PCMT1, SH3TC1, SLC39A8, CNN2, TOMM5, TMEM176B, RIT1, LSM1, TKT, RAC2, NCK1, POLR2I, SKP1, BLNK, SMIM3, ADPRS, GTF3C6, TOMM22, SMIM26, SDF4, HMGN1, PHF1, DDX3X, RPL41, TRIB1, HRH2, S100B, GADD45GIP1, RTCB, SLC35E3, IGF2R, SCML1, NDUFA1, HELZ, SCAF4, FCGR3A, PRDX1, CLEC10A, SLC39A6, RRAGD, P2RX7, CSF3R, VMO1, UNC93B1, PLSCR1, SNRPA1, SCAMP2, GLG1, HPRT1, SMS, JUN, EIF4B, ANOS1, MAT2A, GRINA, SELPLG, MS4A7, PRELID3B, UBE2Z, NFKB2, HCFC1R1, P2RY6, ELP5, CD300E, SLC8A1, ATP5F1E, COLEC12, MCRIP2, IDH2, NRROS, CD72, SIRPA, AKR1A1, ANXA1, HSPA6, VDAC1, ATP5IF1, BEX3, LCP2, IFIT2, OLA1, PHPT1, SERPINH1, DPH3, JOSD2, UBE2D4, NCOR1, IFI35, RPS14, S100A11, FABP3, SMC1A, SULT1C2, RPL23, ANKRD12, TLE4, PGAM1, TNFRSF12A, JPT1, STX16, KLHL18, MDM2, MYO1E, NDUFS6, MAGED2, KDM6B, NDUFA5, HSF1, ARHGAP21, MMD, DDX24, HSD17B14, PTBP3, GON4L, TNFRSF1A, TCEAL4, NDUFB7, TUBB4B, CPNE3, RPL29, PSTPIP1, DNAJC8, EIF3D, EP300, FDCSP, MT1F, PSMC4, SELENOP, TXN2, RPS29, SNX24, CMIP, MZT2A, VPS13C, STAT6, TPM2, GNG5, CMTM6, TXN, DUS3L, PPIA, IGF1, EIF4EBP2, PIGS, FCHO2, SOWAHD, SEC61B, NDRG1, HMGB2, SSR3, UBAC2, KMO, CCND3, ARHGAP10, FABP5, CCT3, BTN2A2, MPHOSPH6, CLINT1, LILRB5, PFDN4, DEK, DTYMK, COX8A, SLAMF7, ZNF141, HEBP1, GIT2, HMGN2, SRSF10, DNAJB6, SRSF2, CLNS1A, EIF2S1, RAB21, LSM2, PLEKHA3, SNRPF, KYNU, PBDC1, RPL8, PDLIM5, TAOK3, EIF2S3, BAZ1A, IL17RA, H1-0, SRSF7, RPS12, MRPL40, H1-2, TNFRSF21, LYZ, DNAJC13, CLIP1, NOP10, LEPROTL1, RPS2, NPM1, CHI3L1, SEPTIN6, ASAH1, SAMD4A, BAG3, PSMB4, RNFT1, ARRB2, GBGT1, NDUFS7, GBP1, RPS25, THOC3, CDC42SE2, HDLBP, COX6B1, DCAF12, BRD3, NDUFB1, FUCA2, TMEM138, GYPC, SRA1, LSM14A, ERG28, BRK1, AGPAT2, JUNB, PTGDS, RPL7, MOB3B, TMEM175, YTHDF3, MIF4GD, FUCA1
